Source: Rummagene, which extracts columns of genes from supplementary tables. Genes are given as human symbols even where the study used another organism, and not in the table's order.

Genes (32): PKD1, RREB1, GCSH, HLA-DPB1, PLCE1, CPS1, ADH1B, CACNA1S, SLC25A45, SLC39A8, LILRB5, NADK2, PPM1J, JMJD1C, ELMO3, UBQLN4, PRIM1, SERPINA1, ABCC2, RPL3L, MYPN, SOS1, SLC22A1, SH2B3, TYK2, NAPB, EDEM3, WARS1, WBP1L, CASQ1, NPHS1, HMCN2
Column: v1.xml-Table_1-Gene

Genes (2007): PDGFC, PSMD3, KCTD19, CD19, C18orf63, TWF2, VASN, SIM1, URAD, RSRC2, BBS1, AHCYL1, RNF5, PGF, TNF, CTXND2, DEFB124, ENTPD7, FGR, SEMA4C, SESN2, MED1, RPH3A, DHX40, FUT1, ATP6V0D1, GLDC, ATAT1, DLG1, TNFRSF13C, MTARC1, PRKCD, RRAD, UBAP1, CTSF, H2BC10, H2BC26, CST2, PSORS1C1, CYB5A, XKR8, MYL4, SETD7, FSD2, LY6G6F, C6orf136, FKBP9, TMEM120A, C12orf76, ENTREP3, DCXR, ALMS1, USP12, SLC4A1AP, H2BC4, RABEP1, ASPN, PM20D1, CENPF, ARL6IP4, PRR30, BTN3A3, CTTNBP2NL, SLC29A2, MYL6, FKBP8, GLT8D1, SLC22A3, IQSEC3, ORMDL3, APEH, PHF11, ITCH, SFMBT1, ABCC1, MON1A, RPL18, ACTR1A, SLC17A3, GSS, DNAJC5G, SEC11A, LY6G6D, IFT70A, GRAMD1A, LMNA, NAPRT, MROH6, HYAL1, RPL13, SARS1, UBL4B, PEA15, LYL1, NFE2L2, TXNL4B, MINDY1, DDX39B, ATP5MK, DUS2, SYTL1, NUMB, ELL, WBP2NL, RPE, BORCS7, CCNT2, FHOD1, POMC, CHAC1, HMGA1, SLC7A6, NELFE, ASPSCR1, CARMIL1, PBXIP1, CYP20A1, ITIH4, FAM89B, KBTBD2, PMVK, F12, RIT1, ESRP2, C4A, RDH12, FUT2, MUSTN1, TMEM222, CAMKV, ADSL, WAC, VSX1, ZFP57, CFAP74, IL3, RFNG, GSDMD, NR0B2, CDKL1, NAALADL1, SLC25A37, ETNPPL, UNC119B, MIDEAS, PSMB4, PSMD2, HSD11B2, PREB, VWA3B, RANBP10, SCYL1, C2, STX12, SLC25A47, GOLPH3L, ST8SIA5, CDK2AP1, SMARCC2, SERPINA6, WTAP, NOTUM, ST7L, CST5, SCN1B, IER3, DDAH2, KPNB1, MIEN1, DPEP1, ZFYVE19, RHOC, RIOX1, FAM178B, ATMIN, XRN2, RAB42, NPLOC4, KCNK3, ATP5IF1, ZNF318, RHPN2, PRRX1, ZNF598, MXD3, PPTC7, H2AC8, THOC5, CLCN2, BCL2L11, ERBB2, GNB1, FGF21, TRIM39, PELI3, ABHD12, COXFA4L3, H2AC14, DNAJC8, RAB3A, DNAH1, APPBP2, FOXO3, TRAFD1, SAP130, SLC22A7, WNT2B, C2orf78, CENPP, RBM14, ID1, CNNM4, SLC16A1, EYA4, CLK2, DTNB, CALR, LIPJ, GMEB1, CBLB, MAPRE1, SLC35F6, MDH2, CAPZA1, MSRB1, POLR1C, ACVR2B, NEUROD2, PACC1, PBRM1, BGLAP, TLR9, PLXDC1, CDK10, CCT6A, DBP, SMIM29, PPM1G, SEMA3G, CST4, GBA1, ZDHHC1, TBL1XR1, NEB, CHP1, GFER, POLH, ITIH3, GRM4, CATSPERH, ELMO3, PKLR, SENP2, HECTD4, JPH1, MRPS18A, IL13, RNFT1, RIN3, SMYD2, CACNA1S, TRPV4, DIO2, RCC1, TPX2, CES4A, SENP6, RPL32, DNAJB7, SLC39A7, C4B, MYO1C, SLC44A4, CUTA, LAMTOR2, SACK1G, STARD3, SHISA8, H2AC4, SLC28A2, ADAD1, DPF2, SPATA2L, AGBL5, BTN3A1, ESPNL, DES, PIGU, DAB2, LDLRAP1, NOCT, CABP1, VPS29, CDADC1, H4C8, PWWP3A, RILPL2, TMEM198, ALX3, MFRP, RPRML, COL11A2, IPPK, SRF, TRIM31, RPRD2, UBE2R2, BLTP1, GATM, BRAP, L3MBTL2, LEMD2, MSTO1, PDX1, ALG3, P4HTM, ADCY3, HS3ST6, VPS9D1, PIAS2, PTPN11, DALRD3, LPA, RPS26, IFNG, ZNF346, DGKB, WARS1, GAB2, HSD17B8, ZNF713, HIGD2B, TOP6BL, ZNF592, MAP3K19, WDR12, CHMP1A, NDUFB10, MYO15A, PLEKHA4, THRA, CLTC, E2F4, MPHOSPH9, ACAT2, RASL11B, CST9, FLII, PIP5K1B, XKR7, MZB1, NFIX, PPARGC1A, PDLIM7, PMF1, RNF41, KLHDC8B, PTPN14, KIF3B, FAM227B, SHARPIN, ZNF337, DOK2, SFXN2, TRAIP, PHLPP2, CDSN, FANCA, ARHGEF2, VPS37B, NKTR, ACOT2, HLA-E, TMED10, TNFAIP6, DPP3, CTSK, PHF7, GADL1, CTSS, CGREF1, EIF2B5, RTBDN, DNAJA3, IGF2BP2, LY6G6C, BMPR2, HINT1, ECSCR, NRBP2, ZMYND10, PCYT2, INHA, RPS2, PSMD6, BCAT2, PPP1R10, ZSCAN23, H4C12, CEP57L1, SCRT1, CST3, CST8, RPL41, ACSS1, SPIRE2, CHADL, L3MBTL3, NBEAL1, WIPI1, ASIP, GK5, HLA-B, ABHD16A, CABP7, DDX41, PFDN6, RAB25, MUC22, ACOXL, THBS3, NUCKS1, STX10, ZC3H3, PAN2, WDR33, ANAPC7, TMEM131, SLC6A12, SETDB1, RBX1, PPA2, VARS2, MAF, NCF1, RILP, ZMAT5, PRMT6, SPNS1, LSM2, XRCC6, GTF3C2, DUOXA1, EHBP1L1, EFCAB8, SMLR1, H2BC6, DLK1, DPEP2, FNDC3A, LILRA6, FAU, ZC3H7B, AIF1, GNL1, NUP88, IP6K1, SLC4A3, H2BC3, ZFYVE26, RPL19, MUCL3, PRDX2, ASXL2, COX15, COPA, SENP7, THBD, PHACTR4, XPO5, STK11, DEFB119, DAXX, MACO1, NPW, NPEPPS, CHCT1, ATXN2, CCAR1, CACNA1D, NCOA1, ATR, NEU1, PPM1D, FLT1, DHRS9, TCP1, IHO1, MGAT4A, RAB5B, MYD88, FOXE1, EFNA3, DCAF12, STK35, SLC30A4, AVP, ARRDC2, HLA-F, MMP24OS, LTB, PBX2, LRRC45, NEK4, ACSL6, H4C1, MTRFR, CSF1, PRSS3, H2BC15, MCTS2, DCST2, CNNM3, SURF6, GRAP2, CSDC2, GALK2, GFPT1, WHR1, PCNP, ANKRD52, KLHL40, TBX4, STRIP1, SMPD3, IARS1, NEURL1, INA, ALDH3A1, PCGF6, DEFB123, SRSF12, UNC50, MLNR, OSTM1, NDUFAF3, SORT1, CPS1, ACTR2, ACTG2, MRPL12, NUTF2, MAP3K4, RBM5, EXOG, SLC16A10, INAVA, CYP27A1, SLC47A2, DNAAF1, MAS1, DYNLRB1, CALB2, MROH1, PFKM, UBXN2A, TAT, EFNA2, COQ5, PAX1, C3orf62, HLX, CYP17A1, GABPB2, CES2, SCX, ILKAP, ACOT6, SIRT7, SMPDL3B, KIF3A, ARIH2, MLLT11, PPP1CC, TJAP1, MYL1, AMT, ABCC5, POLR3H, SORD, DOK3, YDJC, CARMIL2, NPAS4, OR11A1, IFI27, ALDH3A2, MAPK12, TBL3, UQCC2, SLC25A17, KATNAL2, SFTA2, SREBF1, C20orf173, EIF3C, VWA7, ATAD2B, H2BC5, MAPK11, SGSM3, IRF1, IFT172, GFOD2, EP300, SLC25A28, ZYG11B, SULT1A2, MRPS17, WDR83, DNMT3A, ZFP90, NAA15, HYAL3, FILIP1, ZNF19, INO80, EEF2, ADGRV1, LIPH, HLA-DMB, COL3A1, CCM2L, EIF4E, PAM16, BRD2, RAD9B, NUCB1, DPF3, MCL1, CLIP1, VPS51, ARL2, MAST3, UHRF2, CCT8, DMTN, TLCD2, EIF4G1, FAM25C, RPP21, PHF5A, ERGIC3, CASTOR2, OST4, TCF20, LTBP3, POM121L2, LHX3, PLCD4, H2BC14, CAD, LRP2, OGN, PTPRN, NISCH, CUL9, MIOX, MAF1, ACSF3, IBTK, NPRL2, PNRC1, EVI2A, DNPH1, PRKAG3, PDRG1, PAN3, TSPAN3, CS, MKRN2, CENPX, DLL4, OSM, IFI27L2, APMAP, HPR, SLC28A1, TCF19, SLC68A1, SCARF1, YY1AP1, NIN, BAHD1, RPS12, SLC39A8, LENEP, POMT2, ZBTB47, SSR2, PGAP3, ECM2, NCOA6, HP, MARK4, KLF4, ADH1B, TRIM15, SNX15, KCNK7, MEIKIN, TNPO3, RAB24, ARHGEF33, SLC7A6OS, SH2B3, APOM, ZNF142, TMEM50A, ACADL, SEMA3B, CUX2, USP2, ADH4, WDR81, CDCA5, ZNF410, TNP2, RIPOR1, PPP6R2, ZBTB11, RMDN3, APLP1, GGTLC1, HLA-G, SLC38A8, ANP32B, SPATA33, SYVN1, CIAO2B, DHX16, CAPN1, LANCL1, FAM20A, TRIM17, UBE2E3, CSF2, CCDC13, CXCR5, OBSL1, SDC1, MLN, GPN3, SUPT7L, COX5B, CENPT, ANKRD36B, EDC4, CENPM, KCTD21, HCN3, RPL21, NOL8, GTF2H4, ADAMTSL3, MYL6B, SUMF2, NFATC3, LY6G5B, ARSG, PNMT, NDUFS4, FARSA, LYRM7, CST7, ZNF322, TIGD5, MPV17L2, VCAN, NDRG3, PRM2, CEP97, ATXN2L, ACAA1, DHODH, GNL3, ERP29, VTI1B, ACSS2, FAM117B, PEX19, KANSL1L, KIF24, EXOSC4, DBN1, ARL16, HFE, KNTC1, CCDC32, NRN1L, BRMS1, RPUSD2, FAM153A, DGAT1, TM6SF1, KCNQ2, TRMT10C, TOB2, ZNRD2, CYC1, RFX5, RPAIN, LRRC73, MLH3, ALAS1, PSORS1C2, GLYCTK, QRICH1, SYNDIG1, OR2W1, ABI2, TRIB1, RAD23A, AHCY, DPEP2NB, TRIP12, BLOC1S6, TRIM46, VPS52, ARG1, C15orf62, CCDC77, RAD51, UCN, NDUFA6, GPX5, PROB1, SMDT1, C1QBP, RALY, SMAD3, MYH7B, SAPCD1, C1orf56, ZBTB22, POU5F1, RGS14, OR10AD1, AP1G1, SACK1E, ARL15, C1QTNF5, UBOX5, MTCL2, PPP1R18, MTARC2, TRIM10, UIMC1, SETDB2, PIGV, SLC17A1, MYADML2, STYXL1, IFI30, CTIF, ILRUN, PTRH2, GIT2, RPS18, PLCE1, CBL, RAC3, MRTFA, STEAP1B, RREB1, P2RX4, TET1, BRD3, SLC5A10, ICA1L, SRSF9, NR2E1, CHPF, NUPR1, TET2, WASF2, LEPR, TRIM26, FBXL20, SPPL3, CELSR2, APOC4, AFF4, PAQR6, DVL3, CASQ1, SACK1F, POLA2, MAP1LC3A, NCS1, C20orf203, BPIFB2, TFDP2, PSMB9, TNRC6B, RHCE, SOWAHA, KLC3, PNLDC1, ACMSD, MAP3K6, C3orf18, TP53INP2, RPL6, HLA-DOB, MED18, TRH, MAN2B1, PRPF8, TAF12, CALML6, ELOA2, ADPGK, THAP11, SLC30A3, HLA-DOA, RPEL1, ZKSCAN3, NEFH, NPM2, FAM177A1, ARL11, GMPPB, PMEL, ZFPL1, STK11IP, ABO, C9, MOG, SLC34A1, PABIR1, BSN, ACTG1, WDR46, SPTBN2, EGR4, QSOX2, INKA1, PIGL, HLA-DQA2, BCAS3, SLC22A1, PFN3, RANGAP1, FNDC4, ANKRD13A, SPHK2, PTPN2, DCST1, USP16, MED9, RGS12, ADM2, NUDT3, NAB2, ANXA4, HNRNPA3, H2AC12, NOXRED1, DERL2, FGF7, TAF5, TBX21, MAS1L, OIP5, MICA, NIPSNAP2, FCN3, H4C5, RCBTB1, CKM, MUC1, INPP4A, NUDT2, IZUMO1, NT5DC2, PPP1R3A, TARS2, RAB11FIP4, CDHR4, KLHL29, SKIC2, IMPDH2, GPAA1, TUFM, H2BC12, LEAP2, LILRB5, HLA-DQB2, USP32, EIF6, UBD, ADH1C, RAPH1, ATCAY, PIK3R2, CALHM2, MDC1, ABCC10, NHERF4, SUMO1, SMYD4, RBM4B, NAA25, PSMB10, GABBR1, H2BC9, CALHM1, CENPO, ETV6, TSPAN9, TIPE2, SEMA6C, CHST14, SPEG, SACK1C, PHKG1, CENPN, PDLIM4, TDRD12, LST1, MAMSTR, COMMD7, ZFP36L2, WDR97, FOXO3B, LRRC66, TSNAXIP1, FAM219A, GOLGA6L4, ELK4, TAF4, H2AC11, SCAMP3, USP4, SHF, H2BC11, REV3L, SAMD15, NIPSNAP1, HLA-C, NEMP1, PACSIN1, RFT1, SYNGAP1, GADD45GIP1, FADD, H2AC16, SPDYE12, ETS1, PLEC, OPLAH, CKS1B, BTN1A1, DRG2, SSTR4, RAB29, PRRC2A, GINS1, SGCB, MYBPHL, PIBF1, GCHFR, PSKH1, NFATC1, SQOR, CARF, EFNA4, LRIG2, HEMGN, MEI1, BTN2A2, SGF29, XYLB, CUTC, PRM3, TMED8, TRMO, OR2H2, CNIH2, CST11, TRAF7, RNASEH2A, TAC3, OR2B6, MUC21, C6orf47, DAPK3, EDEM3, RILPL1, AGER, SLC25A20, BICC1, LAMB2, LLGL1, OR2J3, POFUT1, GTF2A1, BAP1, PHETA2, TOP3A, LY6G5C, DNASE2, UMOD, NFKBIL1, ADAM15, GMPPA, PPDPF, NKX2-4, RBM6, CCDC184, ATXN7, SERPINA1, IER2, TUSC2, MYPN, RAI1, NAT8, MMP24, TAPBP, BABAM2, GLIS2, DHX33, NUDT14, NAGA, SREBF2, NDUFS7, TRMT1, FNDC11, SLC25A10, ATRAID, KCNN1, PRUNE1, PPP2R5A, ZAP70, SOCS1, TIGD3, SCIMP, RWDD2B, ZCCHC10, SLC23A1, HCK, HSD17B14, CHD2, ESYT1, ADH5, PANX2, CES3, ENKD1, UBE2D1, CDC42EP2, EPPK1, HELZ2, IKZF4, ITGB3, ZNF821, IL21, ZNF687, LTN1, SESN1, RGL2, RAMP1, PRR3, MYLK2, MAP4K5, CCDC121, CNOT9, ENTPD6, NMB, USP46, PRR7, DENND6B, EPB41L2, EEF1D, UQCC5, DYNLL1, LSM4, ERCC2, PSMA6, SCLY, PPP4R4, CLIC1, ATP2A2, JUND, SPDYC, PPP1R11, NPIPB8, DNAL1, C16orf86, IP6K3, AMIGO1, HLA-DPA1, SLC17A4, RPS9, TAFA3, VEGFA, SPG7, TCTA, UBA7, NOP58, RPS10, TRNAU1AP, ZNF311, CIMIP7, BACH1, RP9, TBX2, C2orf92, CCDC87, HM13, MIEF2, IER3IP1, OGFOD2, QARS1, ANXA9, LIF, SLC50A1, CYP2D6, RIMBP3C, WDR82, ZNF232, TCF23, TENT5A, ERCC1, POGZ, SLC22A4, SCN5A, REM1, DIO3, PSMB8, SLC39A5, HMG20A, TENT5C, ODAD2, RXFP4, ARL5C, TUBD1, H4C3, CCDC157, KRTCAP2, GNAI3, HYAL2, PPARG, RBM4, KLHL30, DLEU7, NXT1, CD248, OBSCN, ERBB3, OMG, B9D1, ZBTB40, EYA3, BTN2A1, UQCC1, SLC41A1, SNX32, DPM3, SOS1, SLC22A2, CYB561D2, NOL4L, TULP2, DMAC2L, KCP, RSRP1, BAMBI, EFCAB13, RPL3L, RNF112, STAB1, GPR3, PTRHD1, IL12RB1, LYSMD1, GOSR2, CRK, TMEM151A, COL25A1, SNU13, GMEB2, EIF2B4, TRPC4AP, OR51B5, MARVELD3, NINL, TMEM52, LCAT, RIF1, NCR3, PHETA1, UBE2L3, ARHGAP33, NFATC2IP, TAP2, SERPINF1, TM9SF4, KIF21B, H3C1, SLC22A14, GTPBP2, KDF1, RUSC1, OXT, SLC25A29, USP19, DNMBP, DUS1L, SNX3, IGFBP5, GGT7, CEP128, TBC1D10A, PI4KB, FGGY, DAG1, MCAM, PKD2L1, PITPNA, NTHL1, RAD50, HMGN4, LRRC36, EFR3B, KLC2, GID4, GLTP, RPS6KB1, SHC4, H3C8, CDK12, SNRPC, PIAS4, WBP1L, ASIC4, SH2B1, NANS, BNIPL, VPS18, IFT81, NMRK2, CCHCR1, NKX2-2, HSPA1A, HEMK1, TRPC1, ARL3, EIF2S2, H1-2, NT5C3A, GRAP, TPRKB, BNC2, ZNF594, CAMK2N2, CSTL1, FASTKD5, ZNF512, H1-6, DUSP11, IFRD2, CCS, XPO7, RNF26, ARPC3, SEMA3F, YIF1A, SHROOM1, IFI6, DRC3, ADAMTSL4, RASIP1, GTF2I, ACOT1, TAP1, DNAJC17, CYB561D1, LIMS2, LILRB3, CEP250, ZDHHC24, PMM1, GPR17, PKD1, MPV17, SLC38A3, EXD1, ZNF778, HSPA1B, WDR6, NUSAP1, DPEP3, IQCN, FBXO36, PRM1, ACAD10, SNAPC4, KNL1, VWA5B2, ASB8, SNX17, FOXS1, FGFR4, CST9L, PAIP2, VIL1, ZBTB12, LMAN2L, XPNPEP3, CWH43, RHD, NICN1, EIF2B2, NF1, POLR1G, B4GAT1, OXLD1, KMT5A, SLC60A1, SBNO1, RAPGEF6, AGPAT1, GRINA, POM121C, ECE2, POLR1H, FAAP100, VARS1, SBNO2, PDE6G, PDILT, ZC3H10, OR10C1, OVOL1, SENP1, SPCS1, HGH1, RNF151, CA4, ANO1, PPP1R15A, TSBP1, TPPP3, H3C6, YWHAE, POP5, PSMA5, WDR41, ZFP3, GSDMA, ITPR3, FKBPL, RAB1B, KIAA2012, NAA80, SLC9A5, NRBP1, CST1, MCCD1, TM7SF2, NCOR1, PIP5K1A, ANKRD23, MED23, SAC3D1, BCS1L, NF2, JMJD1C, OR2H1, PROCR, TTLL9, SLC22A5, HLA-DQB1, AGPAT4, STOX1, YY1, NDUFC1, PPIL2, MST1, USP37, DNPEP, ZC2HC1C, ACOT4, TMEM214, ARRDC3, NHERF2, GPATCH3, ARG2, CA11, UBQLN4, SDF2L1, CEP89, MAP3K7CL, RMI2, DUOX1, PHF1, FOXO6, HEATR6, HSPA4, C6orf15, SLC5A6, TSHR, CAGE1, KHK, NSD1, ABCB9, RABEP2, IL6, OASL, A1CF, ALPK3, NUPR2, SEPTIN14, ATOH7, ZNF513, PEMT, NABP2, ZSCAN31, ZBTB7A, CAND2, PRORP, RING1, SLC6A13, IL4, ABCF3, ARMC2, DCAF8, MAD2L1BP, SLC22A13, CORO7, GRK7, SERPINF2, STAC2, SLC8A1, CTRL, NPIPB9, YTHDF2, SPATA31H1, TCAP, CCDC63, FZD7, RHOA, KHDC4, ZBTB7B, ATF6B, MATR3, CHST4, GPX6, CACNB1, ZSCAN12, DPYSL5, H1-5, CNGA3, BRD3OS, FRMPD2, SSR1, GRK6, DHX38, FNIP1, SLC17A2, ATXN7L2, UQCRQ, WDR75, COL5A2, RAB26, GPN1, H2BC1, PLEKHG4, IL23A, TSPAN10, ATP1A4, DTWD1, STK36, PM20D2, CDK2, OR14J1, IGF1R, ENPP3, SPRED2, RHOV, OR5V1, MAST1, AGRP, FAM222A, ALYREF, SYF2, MICB, GSDMB, FGF17, ABT1, MCHR1, HHATL, CAB39L, FAAP24, KIZ, MRPS18B, GSTZ1, SHC1, HORMAD1, PLS1, SYPL2, MOV10, PARP10, ACADS, EFNA1, RESP18, SUOX, LRRC3C, MEX3A, DAND5, PYGB, TCHP, ALKBH5, FAM216A, ZNF23, CDC42SE2, ABCC2, PSMD4, CDH20, B3GALT4, SPATA24, COQ10A, RXRB, BICRAL, ZCCHC8, EDEM2, P4HA2, FST, PPP1R14D, SCGN, RPA2, MRPL33, OR2I1, EGFL8, TRIM54, C12orf43, MAP2, DXO, MAPRE3, USP35, DUOXA2, PSRC1, CCDC116, HLA-A, PPP1R13L, DUSP15, RASSF1, LIX1, REEP3, H2AC1, TRIM14, PPT2, ARID1A, FOXA2, RDH11, DSN1, ZPBP2, SMIM45, TRIM38, CDC42SE1, SELENBP1, TSC2, TNP1, FAM193B, GCDH, METAP1, ERVMER34-1, FLAD1, TNXB, KLF1, SPDEF, C16orf46, KDM5A, UBE2F, B4GALT1, MAFG, SLC7A9, MYL2, KPNA3, APOC2, DESI1, CDX2, DNMT3B, SBF1, CERS2, PTK6, YPEL2, IGF2R, MRPL49, RICTOR, PPM1J, LMAN2, SYCE2, DDX28, GPS1, GNAT1, ACTR1B, PYGO2, NTN5, DEXI, PMFBP1, MPIG6B, PA2G4, NR1D1, RNF123, TTLL4, SFN, PLG, KY, COPS2, HGFAC, P4HB, EEF1A2, KRTCAP3, WDR73, NENF, LILRB2, CALHM3, CFB, RUFY2, GPR12, IST1, IL2, FAM76A, PLA2G15, SCAND3, TENT5B, MLEC, GZF1, KIF3C, PRKAR1A, NRM, GON4L, MRPL11, PRPF3, POLR2D, POR, IRF5, DEFB118, CTCF, TMEM40, H3C7, THEMIS2, UNCX, AHR, RIN1, TTBK1, PDCD11, TBKBP1, COA5, HLA-DMA, NARS2, PDE4C, NLRX1, PLXNB2, SERTAD2, PPM1M, MYO6, EFEMP1, LGMN, PPP2R3C, TMA7B, HGS, DDR1, MRPL18, HTR3E, P2RX7, SAMHD1, FRMD8, SEPTIN8, GPN2, GPANK1, RAF1, PYCR1, ANKRD11, CCDC137, SPINT1, ASCC2, LSMEM2, PTAFR, ZDHHC18, MGARP, TRIM40, ACYP1, B4GALNT3, SPDYE5, ASH1L, AMMECR1L, MAPK7, DUOX2, PNMA1, EVI2B, CLEC16A, VMP1, XRN1, ATP9B, ECM1, CD164L2, MED24, ZSCAN2, RNF39, COX4I2, UQCR10, ANAPC11, PKD1L3, EPN2, KIFC1, PRODH2, SLC60A2, CPNE7, GPR61, AS3MT, ST13, HORMAD2, TNNC1, XPO1, SHISAL2A, PARD6A, ANKRD36, CIITA, MAPKAPK5, GPX1, SYNGR3, TMEM116, SMU1, HDHD2, CNPY2, BCL2L1, ATP1B3, ERAP2, WNT6, SECISBP2L, PRRT1, SLC45A3, AP2M1, ATPAF2, KIRREL2, DCUN1D4, UBAP2, ELF2, THADA, TRIM11, HNF1A, AFG1L, TMOD4, AMOTL2, MOV10L1, MST1R, ALDH1L1, H1-1, HNRNPH3, NEK9, LTA, NPHS1, ABCF1, LRPAP1, FLOT1, H1-3, ANKRD39, FSCN2, NT5C2, H2AC7, FDPS, PITPNM2, RBKS, TRIM69, SLA2, DAP3, AFG2B, GNAI2, TERB2, TUBB, STAMBP, EMILIN1, ENSA, PGPEP1, SPINK4, CFL1, MFAP4, TMEM41A, CCDC71, FBXO41, DOK7, NACC1, LAT, ZNHIT2, SYT11, ABHD1, GPSM3, PLAGL2, OSMR, CYP21A2, ACO2, CSNK2B, SEPTIN3, H2AC6, RSPH9, HOOK2, VPS72, CRIP3, PRMT7, PRELID1, SNRNP35, DISP2, STAT2, WDR25, SLC25A16, RASD1, ERFE, HVCN1, IKZF3, GTF2IRD2, CHCHD2, ALDH2, H3C4, RNF25, SRMS, ITIH1, VGLL3, PRSS16, EBPL, PATL2, DNAJC18, AHDC1, RNLS, ZNF641, PPP1R8, SULT1A1, MTMR3, SLC25A45, PPP1R1B, NUDC, EPB41L3, CD28, SOS2, CCDC134, GDF9, ATP6V1G2, NOTCH4, NRBF2, ATP2A1, PSPH, UNC80, WDR5, ATXN1L, RPL24, ACTN3, SLC12A4, EFL1, ICAM1, RASL11A, EHMT2, FLT3, MSH5, NAPB, H1-4, DGKA, HMCN2, USP6, HSPA1L, IL5, HEATR4, H1-7, CD93, CREB5, TOM1L2, PDE8B, LNPEP, ARNT, HSF1, ZNF276, BAG6, TEF, DLK2, YIPF3, SPATC1, TCTN1, TLDC2, CNNM2, RNF10, OR12D2, H4C4, IL27, TGFBR2, ANKRD18B, H4C9, STIMATE, CSF3, DEFB121, OMD, ACD, HTR3D, FER1L5, FYB1, HLA-DPB1, GCKR, TFAM, TRNP1, OR2J2, TLE7, GCSH, GRB7, SLC47A1, LAPTM4A, PGC, BTN3A2
Column: 13293_2026_973_MOESM2_ESM.xlsb-Table_S7-Table_S7_Gene_prioritization_using_mBAT-combo_analysis

Paper: PMC13548639 (part 1 of 4)
